Paper: PMC12409417
Source: Rummagene, which extracts columns of genes from supplementary tables. Genes are given as human symbols even where the study used another organism, and not in the table's order.

Column: zcaf029_supplemental_file.docx-3-Gene
Genes (6): ABCB1, EGFR, ERBB2, MAP2K6, MAP3K21, MDM2
